Paper: PMC11682090
Gene lists read by software from the paper's tables and supplementary files (Rummagene). Names were converted to human gene symbols, whatever the organism studied; row order is not kept.

Column: 41598_2024_Article_82446.nxml-Table_5-Gene
Genes (7): ATP1A1, LHX8, MPEG1, PCDH1, TOR3A, TTN, WHAMM

Column: 41598_2024_82446_MOESM2_ESM.docx-0-Gene; 41598_2024_82446_MOESM6_ESM.docx-0-Gene
Genes (8): ATP1A1, LHX8, MPEG1, NGRN, PCDH1, TOR3A, TTN, WHAMM

Column: 41598_2024_82446_MOESM3_ESM.docx-0-Protein
Genes (7): ATP1A1, LHX8, MPEG1, NGRN, PCDH1, TOR3A, TTN
